Paper: PMC12435567
Source: Rummagene, which extracts columns of genes from supplementary tables. Genes are given as human symbols even where the study used another organism, and not in the table's order.

Column: v1.xml-TABLE_1-Gene
Genes (143): ACE, CYP1A2, EBP, AOX1, HTR7, TUBB, ALOX5, ADRB3, GABRG3, NISCH, GABRB3, HTR6, HTR1A, NR1I2, AKR1C1, DHFR, AKR1C3, KCNJ11, ADRA2A, GABRG2, KCNA7, ESR2, KCNJ5, GLRB, OPRD1, CA4, SHBG, CACNA1H, ABCB1, CA2, SLC6A2, CYP2C9, CA6, CACNA1G, HMGCR, SI, SCN3A, SLC12A3, CA1, HRH2, HTR1F, CHRNA2, KCNJ1, PDE4A, DRD1, PPARG, ACHE, CA14, KCNH2, HTR2C, TYMS, OR51E2, ADRB2, SERPINA6, ABCC8, ADRA1D, SCN1A, CYP2D6, SLC6A3, LOX, PDE4B, CALM1, AR, ADRA2C, GABRB2, PGR, CYP2B6, DRD2, TRPC5, SLC47A1, PTGS1, SIGMAR1, HTR1D, BCHE, TBXAS1, CYP2C19, CHRM2, GABRA1, GABRA3, TNF, CACNA1C, ESR1, NR3C2, HTR1E, GABRA2, HTR3B, F2, ESRRG, SLCO1B1, NAPRT, CYP3A4, ADRA2B, ADORA1, HTR2B, TOP2A, TRPM3, DRD4, CA7, ADORA3, OPRM1, CYP19A1, CHRM3, CACNA1I, TRPA1, HTR1B, CA12, PDE4D, ADA, ADRA1B, NR3C1, PPARA, GABRB1, KCNJ6, CA9, DRD3, EGFR, SLC12A1, CHRNA1, SLC6A4, PTGS2, C5, HSP90AA1, SLC22A6, GABRA5, ADRA1A, CHRM5, KCNK2, CHRM4, CHRM1, KCNQ1, PLA2G1B, DRD5, GLRA1, HRH1, SCN2A, HTR5A, MAOA, MAOB, ADRB1, HTR2A, TTR, TRPV3, PDE5A
